Paper: PMC11477609
Source: Rummagene, which extracts columns of genes from supplementary tables. Genes are given as human symbols even where the study used another organism, and not in the table's order.

Column: molecules-29-04629.nxml-Table_1-Formula_Code; molecules-29-04629.nxml-Table_2-Formula_Code; molecules-29-04629.nxml-Table_3-Mode_Formula_Code; molecules-29-04629.nxml-Table_5-Formula_Code
Genes (6): ATP5PF, F2, F3, F5, F7, F8
